Paper: PMC11948575
Source: Rummagene, which extracts columns of genes from supplementary tables. Genes are given as human symbols even where the study used another organism, and not in the table's order.

Column: jciinsight-10-173071-s147.xlsx-Fig_S3B-RANTES
Genes (6): DPP4, IL6, CXCL12, IL17A, CXCL5, CXCL10

Column: jciinsight-10-173071-s147.xlsx-Fig_5A-SMA; jciinsight-10-173071-s147.xlsx-Fig_5B-SMA
Genes (6): TAGLN, MYL6, ITGA11, MYH11, MCAM, SEMA3C
